Paper: PMC7712010
Gene lists read by software from the paper's tables and supplementary files (Rummagene). Names were converted to human gene symbols, whatever the organism studied; row order is not kept.

Column: jpm-10-00262.nxml--Unnamed_3
Caption: ALS patient, five of which encompass known ALS genes (VPS54, SCN7A, CHMP2B, LPA, C9ORF72) (**Table 2**)  Copy number variations (CNVs) identified in the ALS proband by NeuroArray aCGHDPYDVPS54SCN1ASCN7ATTNCHMP2B, EPHA3ARL13BLPAAHRWRNC9orf72VPS26ANSFDYRK1AACSL4
Genes (6): ALS2 CCNF NEFH NEK1 SETX TAF15
